Paper: PMC12611787 (part 9 of 14)
Source: Rummagene, which extracts columns of genes from supplementary tables. Genes are given as human symbols even where the study used another organism, and not in the table's order.

Column: 41587_2024_2512_MOESM6_ESM.xlsx-A3_metabol_catabol-external_gene_name
Genes (2493): A1CF, A3GALT2, A4GNT, AAAS, AACS, AADAC, AADACL3, AADACL4, AASDH, AASDHPPT, ABCB10, ABCD1, ABCD2, ABCD3, ABCD4, ABCE1, ABCF1, ABCF2, ABCF3, ABCG8, ABHD1, ABHD10, ABHD11, ABHD12B, ABHD13, ABHD14B, ABHD2, ABHD3, ABHD4, ABHD5, ABHD6, ABHD8, ABI2, ABTB1, ABTB2, ABTB3, ACAD10, ACAD11, ACAD9, ACADL, ACADVL, ACBD3, ACBD4, ACBD6, ACBD7, ACMSD, ACO1, ACOD1, ACOT1, ACOT11, ACOT12, ACOT2, ACOT4, ACOT6, ACOT7, ACOT8, ACOT9, ACOX2, ACOX3, ACOXL, ACP5, ACP6, ACSBG2, ACSF2, ACSF3, ACSL5, ACSL6, ACSM1, ACSM2B, ACSM3, ACSM4, ACSM5, ACSS3, ACTG1, ACYP1, ADA2, ADAD1, ADAD2, ADAR, ADCY10, ADCY4, ADCY8, ADI1, ADO, ADPGK, ADPRM, ADSL, AFMID, AGA, AGAP3, AGK, AGL, AGMAT, AGPAT1, AGPAT2, AGPAT3, AGPAT4, AGPAT5, AHCY, AHCYL1, AHCYL2, AICDA, AIRE, AK3, AK4, AK5, AK6, AK7, AK9, AKR1C3, AKR1C4, AKR1E2, AKR7L, ALDH16A1, ALDH1L2, ALDOC, ALG1, ALG10, ALG10B, ALG11, ALG12, ALG13, ALG14, ALG2, ALG3, ALG5, ALG6, ALG8, ALG9, ALLC, ALOX12, ALOX12B, ALOX15B, ALOXE3, AMACR, AMBRA1, AMDHD1, AMDHD2, AMPD1, AMPD2, AMPD3, AMY1A, AMY1B, AMY1C, ANAPC1, ANAPC11, ANAPC13, ANAPC16, ANAPC2, ANAPC4, ANAPC5, ANAPC7, ANKFY1, ANKIB1, ANXA7, AOAH, AOC1, AOC2, APEH, APIP, APOBEC1, APOBEC2, APOBEC3H, AQP3, AQP6, AQP7, AREL1, ARID1A, ARIH1, ARIH2, ARK2C, ARMC5, ARRDC1, ARRDC4, ARSI, ARSJ, ARSK, AS3MT, ASB1, ASB10, ASB11, ASB12, ASB13, ASB14, ASB15, ASB16, ASB17, ASB18, ASB2, ASB3, ASB4, ASB5, ASB6, ASB7, ASB8, ASB9, ASCC3, ASH1L, ASIC2, ASIC3, ASNSD1, ASPDH, ASPG, ASPNAT, ATE1, ATF6, ATG10, ATG14, ATG16L2, ATG3, ATG4A, ATG4B, ATG4C, ATG4D, ATG7, ATP10A, ATP10B, ATP10D, ATP11A, ATP11B, ATP11C, ATP12A, ATP13A4, ATP2A2, ATP2B1, ATP2C2, ATP5F1E, ATP5MC1, ATP5MC2, ATP5MC3, ATP5ME, ATP5MF, ATP5MG, ATP5PB, ATP5PF, ATP5PO, ATP6V0D2, ATP6V1C2, ATP6V1E1, ATP6V1E2, ATP6V1F, ATP6V1G1, ATP6V1G2, ATP6V1G3, ATP6V1H, ATP8A2, ATP8B1, ATP8B2, ATP8B3, ATP8B4, ATP9A, ATP9B, ATXN3L, AUH, AUP1, AWAT1, AWAT2, AXIN2, AZIN2, B3GALNT2, B3GALT4, B3GALT5, B3GALT9, B3GAT2, B3GNT3, B3GNT4, B3GNT5, B3GNT6, B3GNT7, B3GNT8, B3GNT9, B4GALNT2, B4GALNT3, B4GALNT4, B4GALT6, B4GALT7, BABAM2, BACH1, BACH2, BAG2, BAG3, BAG4, BAG5, BAG6, BAP1, BARD1, BAZ1A, BAZ1B, BAZ2A, BCKDHA, BCKDHB, BCL11A, BCL2L11, BCL6, BCL6B, BCO1, BCO2, BCOR, BDH2, BECN2, BEST1, BEST3, BFAR, BID, BLZF1, BMAL1, BMF, BNIP3, BNIP3L, BOK, BPGM, BPNT1, BPTF, BRAP, BRCC3, BRWD1, BTBD1, BTBD10, BTBD16, BTBD18, BTBD19, BTBD2, BTBD3, BTBD6, BTBD7, BTBD8, BTBD9, BTRC, BUD23, C19orf12, C1GALT1, C9orf72, CACNA2D4, CACUL1, CACYBP, CAMKMT, CAND1, CAND2, CAPN10, CAPN3, CARNMT1, CARNS1, CASC3, CATSPER1, CATSPERB, CBFB, CBL, CBLB, CBLC, CBLL1, CBR4, CBX4, CBX8, CCIN, CCL28, CCNB1IP1, CCNC, CCNF, CCS, CCT2, CDADC1, CDC16, CDC20, CDC23, CDC26, CDC27, CDC34, CDC37, CDCA3, CDKN1A, CERK, CERKL, CERS1, CERS3, CERS4, CERS5, CES3, CES5A, CGRRF1, CH25H, CHAC1, CHAC2, CHD3, CHD4, CHD5, CHD6, CHDH, CHFR, CHI3L1, CHIA, CHID1, CHKA, CHKB, CHMP3, CHMP4A, CHPF, CHST14, CHST15, CIAO1, CISD2, CISH, CLCN4, CLEC16A, CLIC3, CLIC5, CLIC6, CLOCK, CLYBL, CMBL, CMPK2, CNDP1, CNDP2, CNGA1, CNGA2, CNGA3, CNGA4, CNGB1, CNGB3, CNOT4, CNP, COASY, COMMD3-BMI1, COP1, COPS2, COPS3, COPS4, COPS5, COPS6, COPS7A, COPS7B, COPS8, COPS9, COQ10A, COQ10B, COQ2, COQ3, COQ4, COQ5, COQ6, COQ7, COQ8A, COQ9, COX11, COX15, COX16, COX17, COX18, COX19, COX4I2, COX6A1, COX6B2, COX7A2, COX7A2L, COX7B2, COX8C, CPOX, CPSF1, CPT1C, CRPPA, CRYL1, CRYZL1, CSGALNACT1, CSGALNACT2, CSNK2B, CTBS, CTPS1, CTPS2, CUEDC2, CUL1, CUL2, CUL3, CUL4A, CUL4B, CUL5, CUL7, CUL9, CXXC1, CYB561A3, CYB5B, CYB5D1, CYB5D2, CYB5R2, CYB5R4, CYB5R5, CYBRD1, CYCS, CYLD, CYP11B2, CYP26B1, CYP2A6, CYP2C19, CYP2C8, CYP2C9, CYP2J2, CYP2U1, CYP3A7, CYP3A7-CYP3A51P, CYP4F22, CYP4F3, CYP4F8, CYP4V2, D2HGDH, DAD1, DAP, DAPL1, DAXX, DBT, DCAF1, DCAF10, DCAF11, DCAF12, DCAF13, DCAF15, DCAF4, DCAF5, DCAF6, DCAF7, DCAF8, DCST1, DCTD, DCTPP1, DCUN1D1, DCUN1D2, DCUN1D3, DCUN1D4, DCUN1D5, DDA1, DDB1, DDB2, DDHD1, DDHD2, DDIT3, DDOST, DDRGK1, DDT, DDX18, DDX23, DDX4, DDX41, DDX47, DDX50, DDX52, DDX54, DDX56, DECR2, DEF8, DEGS1, DEGS2, DEPP1, DERA, DERL1, DET1, DGAT1, DGAT2, DGAT2L6, DGKB, DGKH, DGKI, DGKK, DGKQ, DGKZ, DGLUCY, DGUOK, DHCR24, DHDDS, DHDH, DHFR2, DHRS4L2, DHTKD1, DIDO1, DIO2, DIS3L2, DLG3, DLST, DMAC2, DMAC2L, DMGDH, DNAJA1, DNAJB2, DNMT3L, DOLPP1, DPF1, DPF2, DPF3, DPM1, DPM2, DPM3, DPYS, DPYSL3, DPYSL4, DPYSL5, DSEL, DTX1, DTX2, DTX3, DTX3L, DTX4, DYNLL1, DYNLL2, DZIP3, E4F1, ECH1, ECHDC1, ECHDC2, ECHDC3, ECI1, ECI2, ECT2L, EDEM1, EDEM2, EEF1A2, EGR1, EGR2, EI24, EIF3F, EIF3H, EIF4E2, EIF4G2, ELOA, ELOB, ELOC, ELOVL1, ELOVL2, ELOVL3, ENC1, ENGASE, ENO4, ENOX1, ENPP2, ENPP7, ENTPD5, ENTPD8, EP400, EPAS1, EPG5, EPHX3, EPHX4, EPM2A, EPN2, ERCC2, ERCC3, ERCC4, ERCC8, ERLIN2, ESCO1, ESCO2, ETFA, ETFB, ETHE1, ETNK1, ETNK2, ETNPPL, EVA1A, EXOC1, EXOC4, EXT1, EXT2, EXTL1, EYA1, EZH1, FA2H, FABP3, FADS3, FAF1, FAF2, FAHD1, FAHD2A, FAM110A, FANCF, FANCL, FAR1, FAR2, FBH1, FBP2, FBXL12, FBXL13, FBXL14, FBXL15, FBXL16, FBXL17, FBXL18, FBXL19, FBXL2, FBXL20, FBXL22, FBXL3, FBXL4, FBXL5, FBXL6, FBXL7, FBXL8, FBXO10, FBXO11, FBXO15, FBXO16, FBXO17, FBXO2, FBXO21, FBXO22, FBXO24, FBXO25, FBXO27, FBXO28, FBXO3, FBXO30, FBXO31, FBXO32, FBXO33, FBXO34, FBXO36, FBXO38, FBXO39, FBXO4, FBXO40, FBXO41, FBXO42, FBXO43, FBXO44, FBXO45, FBXO46, FBXO47, FBXO48, FBXO5, FBXO6, FBXO7, FBXO8, FBXO9, FBXW10, FBXW11, FBXW12, FBXW2, FBXW4, FBXW5, FBXW7, FBXW8, FBXW9, FCSK, FDX2, FEM1A, FEM1B, FEM1C, FEZ2, FGD1, FGD2, FGD3, FGD4, FGD5, FGD6, FH, FIG4, FIS1, FLAD1, FLCN, FN3K, FN3KRP, FOXK1, FOXK2, FOXO1, FOXO3, FOXO3B, FOXRED1, FOXRED2, FPGT, FSCB, FTMT, FUCA1, FUCA2, FUNDC1, FUNDC2, FUT1, FUT2, FUT3, FUT5, FUT6, FUT7, FUT8, FUT9, FXN, FYCO1, FZR1, G2E3, GABARAPL1, GABARAPL2, GAL3ST1, GAL3ST4, GALC, GALK2, GALM, GALNT10, GALNT12, GALNT13, GALNT14, GALNT15, GALNT16, GALNT2, GALNT3, GALNT4, GALNT6, GALNT7, GALNT9, GALNTL6, GALT, GAN, GATA4, GATB, GATC, GBA2, GBA3, GBE1, GBGT1, GCNT1, GCNT2, GCNT3, GCNT4, GCNT7, GDA, GDE1, GDPD1, GDPD3, GDPD4, GFOD1, GFOD2, GFPT1, GFPT2, GGCT, GGT6, GID4, GK, GK2, GK5, GLB1L, GLB1L2, GLB1L3, GLMN, GLOD4, GLOD5, GLRX5, GLT1D1, GLUD2, GLYCTK, GMCL1, GMPPA, GMPR2, GNB2, GNE, GNL3, GNL3L, GNPAT, GNPDA2, GNPNAT1, GOT1L1, GPAM, GPAT2, GPAT3, GPAT4, GPD1L, GPLD1, GPS1, GPSM1, GRHPR, GRWD1, GRXCR1, GRXCR2, GTF2E1, GUCY2D, GUCY2F, GXYLT2, GYS1, GYS2, GZF1, HAAO, HACD1, HACD2, HACD3, HACD4, HACE1, HACL1, HACL2, HADHB, HAGHL, HAP1, HARS2, HAX1, HCCS, HCN1, HDDC3, HECTD1, HECTD2, HECTD3, HECW1, HECW2, HEMK1, HERC1, HERC2, HERC4, HERC6, HEXD, HGD, HIC1, HIC2, HK3, HKDC1, HLTF, HMBS, HMG20A, HMG20B, HMGB4, HMGCLL1, HOGA1, HPDL, HPSE2, HS3ST2, HS3ST3B1, HS3ST4, HS3ST5, HS3ST6, HS6ST3, HSD17B12, HSD17B13, HSD3B7, HSDL1, HSDL2, HSPB8, HSPBP1, HUWE1, HVCN1, HYAL3, HYI, HYKK, IAH1, IBTK, IDI2, IDNK, IDO2, IDS, IFI16, IFIH1, IFT20, IFT88, IL33, ILRUN, ING1, ING2, ING3, ING4, ING5, INMT, INPP1, INPP4A, INPP4B, INPP5A, INPP5D, INPP5E, INPP5F, INPP5J, INPP5K, INPPL1, INSIG1, INSIG2, IP6K1, IP6K2, IP6K3, IPMK, IPPK, IRF2BPL, IRF8, IRF9, IRGM, ISCA2, ITCH, ITPK1, ITPKB, ITPKC, ITPR2, IVNS1ABP, JADE1, JADE2, JADE3, JMJD7-PLA2G4B, JOSD2, KAT6A, KAT8, KATNB1, KBTBD11, KBTBD12, KBTBD13, KBTBD2, KBTBD3, KBTBD4, KBTBD6, KBTBD7, KBTBD8, KCMF1, KCNAB1, KCNAB2, KCNAB3, KCNE4, KCNE5, KCNF1, KCNG1, KCNG2, KCNG3, KCNH3, KCNH4, KCNH8, KCNJ13, KCNJ14, KCNJ15, KCNJ16, KCNJ2, KCNJ9, KCNK12, KCNK13, KCNK15, KCNK16, KCNK4, KCNK7, KCNRG, KCNS2, KCNS3, KCNT1, KCNT2, KCNV1, KCTD1, KCTD10, KCTD11, KCTD13, KCTD14, KCTD15, KCTD17, KCTD18, KCTD19, KCTD2, KCTD20, KCTD21, KCTD3, KCTD4, KCTD5, KCTD6, KCTD7, KCTD9, KDM1B, KDM2B, KDM4A, KDM5B, KDSR, KHK, KIF14, KIF25, KLF15, KLHDC2, KLHDC3, KLHL1, KLHL10, KLHL11, KLHL12, KLHL13, KLHL14, KLHL15, KLHL17, KLHL18, KLHL2, KLHL20, KLHL21, KLHL22, KLHL23, KLHL24, KLHL25, KLHL26, KLHL27, KLHL28, KLHL29, KLHL3, KLHL30, KLHL31, KLHL32, KLHL33, KLHL34, KLHL35, KLHL36, KLHL38, KLHL4, KLHL40, KLHL41, KLHL42, KLHL5, KLHL6, KLHL7, KLHL8, KLHL9, KMO, KMT2B, KMT2C, KMT2D, KMT2E, KMT5A, KMT5B, KMT5C, L2HGDH, LACRT, LAMTOR4, LAMTOR5, LARGE2, LARP1, LCAT, LCLAT1, LDHAL6A, LDHD, LEP, LGALS8, LHPP, LIPC, LIPE, LIPH, LIPI, LIPK, LIPM, LIPN, LIPT2, LIX1, LIX1L, LMO7, LNX1, LNX2, LONRF1, LONRF2, LONRF3, LPCAT1, LPCAT2, LPCAT3, LPCAT4, LPGAT1, LPIN1, LPIN2, LPIN3, LPO, LRR1, LRRC14, LRRC28, LRRC41, LRRC58, LRSAM1, LRTOMT, LTN1, LYG1, LYPLA1, LYPLA2, LYPLAL1, LYZL4, LZTR1, MAFK, MAGEB2, MAGED2, MAGEH1, MAGEL2, MAGT1, MALT1, MAN1A1, MAN1C1, MAN2C1, MANBA, MANEA, MANEAL, MAP1LC3B2, MAP1LC3C, MAP1S, MAPDA, MARCHF1, MARCHF10, MARCHF11, MARCHF2, MARCHF3, MARCHF4, MARCHF5, MARCHF6, MARCHF7, MARCHF8, MARCHF9, MARS2, MAT2B, MBOAT1, MBOAT2, MCEE, MDH1B, MECR, MED8, METTL2A, METTL6, MEX3A, MEX3B, MEX3C, MEX3D, MFN1, MFN2, MFSD1, MGAM2, MGAT3, MGAT4A, MGAT4C, MGAT4D, MGRN1, MIB1, MIB2, MICAL1, MICAL2, MICAL3, MID1, MID2, MIOX, MKRN1, MKRN2, MKRN3, MLLT10, MLLT6, MLPH, MLST8, MLYCD, MMADHC, MNAT1, MOCS1, MOCS2, MOCS3, MOGAT1, MOGAT2, MOGAT3, MOV10L1, MPI, MPND, MPST, MRI1, MRPL49, MSL2, MSMO1, MSRB1, MSRB2, MSRB3, MT-ATP6, MT-ATP8, MT-CO1, MT-CO2, MT-CO3, MT-CYB, MT-ND1, MT-ND2, MT-ND3, MT-ND4, MT-ND4L, MT-ND5, MT-ND6, MT3, MTA1, MTARC1, MTARC2, MTBP, MTCH1, MTCH2, MTCL2, MTDH, MTERF3, MTF2, MTHFD1L, MTHFD2L, MTHFS, MTHFSD, MTM1, MTMR1, MTMR14, MTMR2, MTMR3, MTMR4, MTMR6, MTMR8, MTMR9, MTREX, MUL1, MVD, MYCBP2, MYCN, MYLIP, MYNN, MYO5B, MYRIP, MYSM1, N4BP1, NAA10, NAA20, NAA30, NAA35, NAA40, NAA50, NAA60, NAA80, NACC1, NACC2, NADK, NADK2, NANP, NANS, NAPEPLD, NAPRT, NARF, NAT14, NAT8, NAT9, NBR1, NDN, NDST2, NDST3, NDST4, NDUFAF1, NDUFAF2, NDUFB11, NDUFC2-KCTD14, NEDD4, NEDD8, NEU3, NEU4, NEURL1, NEURL1B, NEURL2, NFX1, NFXL1, NHLRC1, NIPA1, NIT1, NIT2, NLE1, NME1-NME2, NME3, NME4, NME5, NME6, NME7, NMNAT2, NMRK1, NMRK2, NOSIP, NOX1, NOX3, NPC2, NPL, NPRL2, NPRL3, NRBF2, NRBP2, NRF1, NSD1, NSD2, NSFL1C, NSMCE1, NSMCE2, NSMCE3, NT5C, NT5C1A, NT5C1B, NT5C1B-RDH14, NT5C3A, NT5C3B, NT5DC1, NT5DC2, NT5DC3, NTAN1, NTAQ1, NTPCR, NUB1, NUDT1, NUDT11, NUDT12, NUDT13, NUDT14, NUDT15, NUDT16, NUDT16L1, NUDT17, NUDT18, NUDT19, NUDT2, NUDT21, NUDT22, NUDT3, NUDT4, NUDT5, NUDT6, NUDT7, NUDT8, NUP133, NUP160, NUP188, NUP214, NUP37, NUP43, NUP62, NUP88, NUPR1, OAS2, OAS3, OASL, OBI1, OCA2, OCRL, OGDHL, OLAH, OR10G7, OR10K2, OR10Q1, OR1E1, OR1G1, OR2A4, OR2T29, OR2T34, OR2V2, OR2Z1, OR3A1, OR4A15, OR4A16, OR4C15, OR4C6, OR4F15, OR4P4, OR4Q3, OR51B4, OR52A1, OR52D1, OR52E4, OR52E8, OR52H1, OR52K2, OR52N2, OR52N4, OR52N5, OR56A1, OR56B1, OR56B4, OR5AK2, OR5AS1, OR5M8, OR5P2, OR5P3, OR5T1, OR5T2, OR6B2, OR6K6, OR6S1, OR8D4, OR8H1, OR8H2, OR8H3, OR8K5, ORAI1, OSBPL7, OTUB1, OTUB2, OTUD1, OTUD3, OTUD4, OTUD5, OTUD6A, OTUD6B, OTUD7A, OTUD7B, OTULIN, OTULINL, OXA1L, OXSM, P4HA3, PABIR1, PACS2, PAF1, PAFAH1B2, PAFAH2, PAN2, PANK2, PANK3, PANK4, PAOX, PAPSS2, PARP11, PATZ1, PCBD2, PCGF1, PCGF2, PCGF3, PCGF5, PCGF6, PCK2, PCLO, PCNP, PCYOX1L, PCYT2, PDE12, PDE6D, PDHX, PDP1, PDP2, PDSS1, PDSS2, PDZRN3, PDZRN4, PEDS1, PEDS1-UBE2V1, PELI1, PELI2, PEMT, PEX10, PEX12, PEX2, PFKFB2, PFKL, PFKM, PFKP, PGAM1, PGAM4, PGK2, PGLS, PGLYRP2, PGM2, PGM2L1, PGM3, PGM5, PGP, PGS1, PHF1, PHF10, PHF12, PHF13, PHF14, PHF19, PHF2, PHF20, PHF20L1, PHF21A, PHF21B, PHF23, PHF24, PHF3, PHF7, PHIP, PHOSPHO2, PHPT1, PHRF1, PHYHD1, PHYKPL, PI4K2A, PI4K2B, PI4KA, PI4KB, PIAS1, PIAS2, PIAS3, PIAS4, PIGA, PIGB, PIGC, PIGH, PIGK, PIGL, PIGM, PIGP, PIGU, PIGV, PIGW, PIGX, PIGY, PIGZ, PIK3C2A, PIK3C2G, PIK3R4, PIK3R6, PIP4K2A, PIP4K2C, PIP5K1B, PIP5K1C, PIP5KL1, PJA1, PJA2, PLA1A, PLA2G12A, PLA2G12B, PLA2G15, PLA2G2C, PLA2G2F, PLA2G4B, PLA2G4C, PLA2G4D, PLA2G4E, PLA2G4F, PLA2G5, PLAA, PLAAT3, PLCB2, PLCB4, PLCD4, PLCH1, PLCH2, PLCL2, PLCXD1, PLCXD2, PLCXD3, PLCZ1, PLD6, PLEKHF1, PLEKHF2, PLEKHM1, PLK5, PML, PMM1, PMM2, PMVK, PNLIPRP1, PNLIPRP3, PNPLA1, PNPLA2, PNPLA3, PNPLA5, PNPLA7, PNPLA8, PNPT1, POC1B, POC1B-GALNT4, POFUT1, POLD2, POLD3, POLD4, POLDIP2, POLG, POLG2, POLR1B, POLR1C, POLR1D, POLR1E, POLR1F, POLR1H, POLR2A, POLR2B, POLR2C, POLR2D, POLR2E, POLR2F, POLR2G, POLR2H, POLR2I, POLR2J, POLR2J2, POLR2J3, POLR2K, POLR2L, POLR3A, POLR3B, POLR3C, POLR3D, POLR3F, POLR3G, POLR3GL, POLR3H, POLR3K, POMGNT1, POMGNT2, PPA1, PPA2, PPARGC1A, PPCS, PPIL2, PPIP5K1, PPIP5K2, PPME1, PPOX, PRDM2, PRDM6, PRDM7, PRDX1, PRDX3, PRDX4, PRIM1, PRIM2, PRKAG2, PRKAG3, PRKN, PRMT2, PRMT6, PRMT7, PRMT8, PRMT9, PRODH2, PRPF19, PRPS1, PRPS1L1, PRPS2, PRPSAP1, PRPSAP2, PRUNE1, PRXL2B, PSMA8, PSMB11, PSMC5, PSMD10, PSMD12, PSMD14, PSMD4, PSMD6, PSMD7, PSMD8, PTER, PTGDS, PTGES2, PTGR3, PTPN22, PWP1, PYCARD, PYGO1, PYGO2, PYROXD1, QRSL1, QTGAL, QTMAN, RAB1B, RAB3GAP1, RAB3GAP2, RAB40C, RABGEF1, RAD18, RAD23A, RAD23B, RAD54L, RAE1, RAG1, RANBP2, RAPSN, RARS1, RARS2, RASIP1, RBBP4, RBBP5, RBBP6, RBBP7, RBCK1, RBKS, RBSN, RBX1, RC3H1, RCBTB1, RCBTB2, RCHY1, RDH10, RDH16, REV3L, RFC5, RFFL, RFPL4B, RFWD3, RGN, RHBG, RHOBTB1, RHOBTB2, RHOBTB3, RIGI, RIMKLA, RIMKLB, RIMS1, RIMS2, RING1, RLIM, RMC1, RMND5A, RMND5B, RNF10, RNF103, RNF11, RNF111, RNF112, RNF113A, RNF114, RNF115, RNF121, RNF122, RNF123, RNF125, RNF126, RNF133, RNF135, RNF138, RNF139, RNF14, RNF141, RNF144A, RNF144B, RNF145, RNF146, RNF148, RNF151, RNF152, RNF157, RNF166, RNF168, RNF169, RNF17, RNF170, RNF180, RNF181, RNF182, RNF183, RNF185, RNF186, RNF187, RNF19A, RNF19B, RNF2, RNF20, RNF207, RNF208, RNF212, RNF212B, RNF213, RNF214, RNF215, RNF216, RNF217, RNF220, RNF222, RNF223, RNF224, RNF24, RNF25, RNF26, RNF31, RNF32, RNF34, RNF38, RNF39, RNF4, RNF40, RNF41, RNF44, RNF5, RNF6, RNF7, RNF8, RNFT2, RPE, RPEL1, RPH3A, RPH3AL, RPL5, RPP14, RRAGB, RRAGC, RRAGD, RSF1, RSPRY1, RUBCN, RUBCNL, RUFY1, RUFY2, RUFY4, RUVBL2, RWDD3, S100A8, S100A9, SAG, SARDH, SARS2, SASH1, SAT2, SATL1, SC5D, SCAF11, SCCPDH, SCFD1, SCO2, SCP2, SDHAF3, SDR16C5, SDR39U1, SDR42E1, SDR9C7, SEH1L, SENP1, SENP2, SENP3, SENP5, SENP6, SENP7, SENP8, SEPHS1, SEPHS2, SESN1, SESN2, SESN3, SETD1B, SETD2, SETDB1, SETDB2, SETMAR, SFXN1, SFXN2, SFXN3, SFXN4, SFXN5, SGSH, SH3GLB1, SH3RF1, SH3RF2, SH3RF3, SHARPIN, SHKBP1, SHPK, SHPRH, SIAE, SIAH1, SIAH2, SIAH3, SIRT4, SIRT6, SKIC8, SKP2, SLC10A7, SLC13A5, SLC16A10, SLC16A11, SLC16A13, SLC16A14, SLC16A9, SLC17A2, SLC17A3, SLC17A4, SLC18B1, SLC20A1, SLC23A3, SLC24A1, SLC25A1, SLC25A11, SLC25A14, SLC25A16, SLC25A17, SLC25A19, SLC25A21, SLC25A23, SLC25A24, SLC25A25, SLC25A26, SLC25A27, SLC25A28, SLC25A3, SLC25A30, SLC25A31, SLC25A32, SLC25A33, SLC25A34, SLC25A35, SLC25A36, SLC25A37, SLC25A38, SLC25A39, SLC25A40, SLC25A41, SLC25A42, SLC25A43, SLC25A44, SLC25A45, SLC25A46, SLC25A47, SLC25A48, SLC25A51, SLC25A53, SLC26A11, SLC26A7, SLC27A2, SLC27A3, SLC27A4, SLC27A5, SLC27A6, SLC30A10, SLC30A2, SLC30A3, SLC30A4, SLC30A5, SLC30A6, SLC30A7, SLC30A8, SLC30A9, SLC31A2, SLC33A2, SLC35A1, SLC35A2, SLC35A3, SLC35A4, SLC35B1, SLC35B2, SLC35B3, SLC35B4, SLC35C1, SLC35D1, SLC35D3, SLC35E1, SLC35E2B, SLC35E3, SLC35E4, SLC35F1, SLC35F2, SLC35F3, SLC35F5, SLC35G1, SLC35G2, SLC35H1, SLC38A10, SLC38A7, SLC39A1, SLC39A13, SLC39A3, SLC39A7, SLC45A1, SLC45A3, SLC48A1, SLC4A1AP, SLC4A3, SLC4A9, SLC67A2, SLC75A1, SLC7A13, SLC9A4, SLC9A5, SLC9A8, SLC9B1, SLC9B2, SLC9C1, SLN, SLX4, SMAD7, SMCR8, SMPD2, SMPDL3A, SMU1, SMURF1, SMYD1, SNRNP200, SNRNP40, SNRNP70, SNURF, SNX32, SOCS1, SOCS2, SOCS3, SOCS4, SOCS5, SOCS6, SOCS7, SP110, SPATA18, SPHK2, SPNS1, SPOPL, SPSB1, SPSB2, SPSB3, SPSB4, SQSTM1, SREBF1, SREBF2, SRM, SRXN1, ST20-MTHFS, ST3GAL2, ST3GAL3, ST6GAL1, ST6GAL2, ST6GALNAC1, ST6GALNAC2, ST6GALNAC5, ST6GALNAC6, ST8SIA5, ST8SIA6, STAMBPL1, STAR, STARD4, STARD5, STARD6, STARD7, STARD8, STARD9, STING1, STUB1, STX17, STX1A, SUGT1, SULT1C3, SULT6B1, SUMO2, SUMO3, SUPT20H, SUPT5H, SUV39H1, SUV39H2, SVIP, SVOP, SYNJ1, SYNJ2, SYNPO2, SYTL1, SYTL2, SYTL3, SYTL4, SYTL5, SYVN1, TAB3, TAF1D, TAF3, TALDO1, TAP1, TAP2, TATDN1, TAX1BP1, TBC1D1, TBC1D12, TBC1D14, TBC1D17, TBC1D25, TBC1D5, TBL1X, TBL1XR1, TCF19, TCN2, TDO2, TECPR2, TECR, TECRL, TEX264, TFEB, TGDS, THEM4, THEM5, THNSL2, THTPA, TICAM1, TIGAR, TKFC, TKT, TKTL1, TKTL2, TLE1, TLE2, TLE3, TMBIM6, TMEM129, TMEM208, TNFAIP1, TNFAIP3, TNIP1, TNIP2, TNIP3, TOLLIP, TOMM20, TOMM22, TOMM40, TOMM5, TOMM6, TOMM7, TOMM70, TOPORS, TP53INP1, TP53INP2, TPCN2, TPT1, TRAF2, TRAF3, TRAF4, TRAF5, TRAF6, TRAF7, TRAIP, TRAK2, TRAPPC8, TRIB1, TRIB2, TRIB3, TRIM10, TRIM11, TRIM15, TRIM17, TRIM2, TRIM21, TRIM22, TRIM23, TRIM25, TRIM26, TRIM27, TRIM3, TRIM31, TRIM32, TRIM33, TRIM34, TRIM35, TRIM36, TRIM37, TRIM38, TRIM39, TRIM40, TRIM41, TRIM42, TRIM43, TRIM45, TRIM46, TRIM47, TRIM5, TRIM50, TRIM52, TRIM54, TRIM55, TRIM56, TRIM58, TRIM59, TRIM6, TRIM60, TRIM61, TRIM62, TRIM63, TRIM65, TRIM66, TRIM67, TRIM68, TRIM69, TRIM7, TRIM71, TRIM72, TRIM8, TRIM9, TRIML1, TRIP12, TRIT1, TRPC1, TRPC4AP, TRPC7, TRPM1, TRPM5, TTC3, TULP4, TUSC3, TXN, TXN2, TXNRD3, UAP1L1, UBA5, UBA6, UBA7, UBAC1, UBAP1, UBAP2, UBD, UBE2A, UBE2B, UBE2C, UBE2D1, UBE2D3, UBE2E1, UBE2E2, UBE2E3, UBE2F, UBE2G1, UBE2G2, UBE2H, UBE2J1, UBE2J2, UBE2K, UBE2L5, UBE2L6, UBE2M, UBE2NL, UBE2O, UBE2Q1, UBE2Q2, UBE2QL1, UBE2R2, UBE2S, UBE2T, UBE2U, UBE2V2, UBE2W, UBE2Z, UBE3A, UBE3B, UBE3C, UBE3D, UBE4A, UBE4B, UBFD1, UBL5, UBL7, UBOX5, UBQLN1, UBQLN2, UBQLN4, UBR1, UBR2, UBR3, UBR5, UBR7, UBXN1, UBXN2A, UBXN2B, UBXN4, UBXN6, UBXN7, UBXN8, UCHL1, UCHL3, UCK1, UEVLD, UFC1, UFD1, UFM1, UFSP1, UFSP2, UGP2, UGT1A10, UGT1A5, UGT1A7, UGT2A1, UGT2A3, UGT2B10, UGT2B11, UGT2B15, UGT2B17, UGT2B28, UGT2B4, UGT2B7, UHRF1, UHRF2, UNK, UNKL, UPB1, UPRT, UQCRHL, URAD, URM1, UROC1, UROS, USP10, USP11, USP12, USP15, USP16, USP18, USP20, USP21, USP22, USP24, USP25, USP26, USP27X, USP28, USP29, USP3, USP31, USP33, USP34, USP35, USP36, USP37, USP38, USP39, USP4, USP40, USP42, USP43, USP44, USP45, USP46, USP48, USP49, USP5, USP50, USP51, USP53, USP54, USP8, USP9Y, USPL1, UVRAG, UXS1, VARS2, VCPIP1, VPS11, VPS13A, VPS13C, VPS13D, VPS41, VPS4A, VPS4B, VPS51, VPS8, WAC, WDFY1, WDFY2, WDFY3, WDR12, WDR24, WDR26, WDR41, WDR45, WDR45B, WDR5, WDR53, WDR59, WDR5B, WDR6, WDR76, WDR81, WDR82, WDSUB1, WDTC1, WSB1, WSB2, WWOX, WWP2, XBP1, XPA, XYLB, XYLT1, XYLT2, YOD1, ZBTB1, ZBTB10, ZBTB11, ZBTB12, ZBTB14, ZBTB16, ZBTB17, ZBTB18, ZBTB2, ZBTB20, ZBTB21, ZBTB22, ZBTB24, ZBTB25, ZBTB26, ZBTB3, ZBTB32, ZBTB33, ZBTB34, ZBTB35, ZBTB37, ZBTB38, ZBTB39, ZBTB4, ZBTB40, ZBTB41, ZBTB42, ZBTB43, ZBTB44, ZBTB45, ZBTB46, ZBTB47, ZBTB48, ZBTB49, ZBTB5, ZBTB6, ZBTB7A, ZBTB7B, ZBTB7C, ZBTB8A, ZBTB8B, ZBTB9, ZC3H12A, ZC3HC1, ZFAND2A, ZFAND3, ZFAND5, ZFAND6, ZFPL1, ZFTRAF1, ZFYVE1, ZFYVE16, ZFYVE21, ZFYVE26, ZFYVE28, ZFYVE9, ZKSCAN3, ZMIZ1, ZMIZ2, ZMYND11, ZMYND8, ZNF341, ZNF451, ZNF598, ZNRF1, ZNRF2, ZNRF3, ZRANB1, ZSWIM2, ZSWIM5, ZSWIM6, ZSWIM8, ZUP1, ZYG11A, ZYG11B
